Paper: PMC11922764
Source: Rummagene, which extracts columns of genes from supplementary tables. Genes are given as human symbols even where the study used another organism, and not in the table's order.

Column: 41591_2024_3418_MOESM3_ESM.xlsx-CD4-gene
Genes (153): ACTN4, AHCY, AKAP13, ALMS1, ANK3, APIP, ATM, ATP5MC3, ATP6V1E1, ATP8B4, B2M, B4GALT3, BTBD3, CCDC24, CCDC87, CCDC88A, CD96, CDH8, CFAP43, CHD8, CLINT1, CLN6, CLU, COL11A1, COL18A1, COL27A1, COL5A2, COPA, COQ4, CT45A3, CWF19L2, DDIAS, DDX3X, DDX42, DENND2A, DENR, DNAH1, EIF3H, EIF4A3, ELAC2, ELF1, EWSR1, FAT1, FIP1L1, FKRP, FLG, FLNA, FLRT2, FLYWCH1, FSIP2, GANAB, GGH, GIMAP5, GLG1, GMPPA, GNL3L, H1-5, H3-3B, HMCN1, IDH2, IFNGR2, KDM5C, KDM6A, LHFPL2, LMO7, LRRC8C, MAGEC1, MCCC2, MCF2L, MFAP2, NARF, NBEA, NCOR2, NDUFA9, NONO, NRAS, NRBP1, NRP2, NSD3, NUP155, NUP88, PAK4, PCBP4, PCDHB6, PCDHGA4, PCDHGA6, PGLS, PHLDB2, PIGT, PITPNC1, PLOD1, POSTN, PPP1R18, PPP2R5D, PRKD3, PRRC2C, PRTFDC1, PSMC4, PXDN, RAD50, RARS2, RER1, RNASEK, ROCK2, S100A6, SBF1, SERPINA3, SERPINB3, SF1, SIRT2, SLC2A13, SLC38A1, SLC3A2, SLC9D1, SLCO2A1, SLIT2, SLX4, SMARCA4, SPATC1L, SPIN1, SRPRB, ST6GAL1, STAR, STARD9, STAT3, STYX, SULT1C4, SURF1, TET2, TLN1, TLR9, TNFRSF1B, TNS2, TP53, TRANK1, TRAPPC1, TRIM33, TRPS1, TRRAP, UBE3A, UBQLN1, USP9X, VEZF1, VIM, VPS16, ZC3H3, ZDHHC4, ZKSCAN1, ZNF207, ZNF239, ZNF248, ZNF384, ZNF45

Column: 41591_2024_3418_MOESM3_ESM.xlsx-CD8-gene
Genes (309): ABCA2, ABCB1, ABHD16B, ACTN4, AHCY, AIM2, AKAP12, AKAP6, AP2M1, APLP1, APOBEC3B, AREG, ARID1A, ARNT2, ASAP2, ASH1L, ATF4, ATM, ATN1, ATR, ATRN, ATXN2, BAP1, BATF2, BCL9, BCORL1, BIRC6, BRAF, C2CD5, C7, CCDC15, CCDC57, CD276, CERS2, CFAP300, CHD4, CHD8, CLIP3, CLPTM1L, CNOT9, COL12A1, COL18A1, COL27A1, COL5A1, COP1, COX5A, CSDE1, CSNK2A1, DCAF5, DDOST, DDX3X, DDX41, DDX42, DENND5A, DHX36, DISP2, DMXL2, DNHD1, DOCK1, DOCK4, DOHH, DPH2, DPY19L4, DST, DYNC2H1, DYRK2, EEF1G, EHBP1L1, EIF3H, EIF4A3, ENTPD4, EP400, ERCC6, EXOSC9, FAM135A, FAM135B, FAT1, FIP1L1, FKBP9, FLNA, FLNB, FLYWCH1, FLYWCH2, FOXO1, FRAS1, GCN1, GLCCI1, GLG1, GOLGB1, H1-5, H3-3B, HEATR1, HIKESHI, HSPG2, IFNGR2, IGF1R, INTS4, IQCE, ITGA5, JAM3, KALRN, KAT6A, KCNQ5, KDM6A, KIF20A, KLHL13, KLHL36, KMT2D, KMT2E, KRT23, KRT80, LDHB, LDLR, LIMA1, LNPEP, LOXL2, LRBA, LRIF1, LRP1B, LRRC37A3, LRRC8C, MAGEA3, MAGEB2, MAP1B, MAP1S, MAP2, MEA1, MEX3D, MFSD6, MGA, MIB2, MICAL2, MKRN1, MKRN2, MON2, MPZ, MRPS30, MSRB3, MTUS1, MUC5B, MXRA5, MYLK, MYO1C, N4BP2L2, NAPG, NARF, NBEA, NBEAL1, NCOR2, NEDD4L, NEURL1B, NF1, NFASC, NIBAN1, NID1, NLRP1, NRAS, NRBP1, NUP133, NUP35, NYNRIN, OBSCN, OBSL1, ODF2L, OR8G5, OSMR, OVGP1, PAK4, PANK4, PCBP4, PCDH18, PCDHB14, PCDHB16, PCDHGA4, PCDHGA6, PCLO, PCMTD2, PELP1, PGLS, PHF20L1, PHLDB2, PIGQ, PITPNM1, PKP4, PLCB4, PLEC, PLK4, PNP, POMT2, POR, PPAN, PPP1R10, PRAG1, PRDM10, PRIMPOL, PRKCE, PRKD1, PRKD3, PRMT3, PRXL2A, PSMB3, PTPN23, PTPRJ, RBBP6, RBL2, RBM10, RER1, RETREG2, RHBDD3, RHOBTB1, RIN2, RNASEK, RNF103, RNF168, RNF213, ROCK2, RPL4, RPTOR, RTRAF, RUSC2, S100A6, SAMD9, SBNO2, SDCCAG8, SEMA4C, SEMA4D, SEMA4F, SEMA6C, SERPINA3, SETX, SEZ6, SEZ6L2, SFT2D1, SIRT2, SLC2A1, SLC35B1, SLC39A1, SLC3A2, SLC6A8, SLIT2, SMARCA4, SMARCA5, SMARCC2, SMG1, SMG7, SNED1, SNRPB, SOX5, SPTBN2, SPTBN5, SPTLC3, SRCAP, SRP72, SRRM2, SSC5D, SSR3, ST6GAL1, STAT3, TAF1B, TBC1D13, TBC1D16, TCEA1, TDRD7, TET2, TEX55, TMUB1, TNPO3, TOR1AIP2, TPH1, TPRN, TRAPPC1, TRIM3, TRIP12, TRRAP, TSHZ2, TXNDC16, TYRP1, UBN1, UBQLN1, UGP2, URB1, VCAN, VPS13B, VPS16, WASF2, XIRP1, YIPF7, YTHDC1, YY1AP1, ZDHHC4, ZFP82, ZFYVE9, ZGRF1, ZMYM2, ZMYM4, ZMYND8, ZNF141, ZNF211, ZNF266, ZNF347, ZNF507, ZNF536, ZNF568, ZNF616, ZNF66, ZNF689, ZNF708, ZNF727, ZSCAN18

Column: 41591_2024_3418_MOESM4_ESM.xlsx-Suppl_Figure_4_p_values-Unnamed_2
Genes (40): ALMS1, ATM, ATP5MC3, ATP6V1E1, CD96, CLINT1, CLN6, DNAH1, DYNC2H1, EIF3H, EP400, FLRT2, GANAB, GLG1, KDM6A, LIMA1, LMO7, MRPS30, NARF, NBEA, NRBP1, NUP155, PCBP4, PCDHGA6, PIGT, PLOD1, PPAN, PTPN23, RBM10, RNF103, S100A6, SIRT2, SLC38A1, SPIN1, STYX, TLR9, TNPO3, TRPS1, TRRAP, UBE3A

Column: 41591_2024_3418_MOESM6_ESM.xlsx-Peripheral_Class_I_tetramer-Marker
Genes (5): CD14, CD19, CD4, CD8A, NCAM1

Column: 41591_2024_3418_MOESM6_ESM.xlsx-Peripheral_recall-Marker
Genes (10): CCR7, CD19, CD4, CD69, CD8A, DPP4, HAVCR2, ICOS, IL2, LAMP1
